Source: Rummagene, which extracts columns of genes from supplementary tables. Genes are given as human symbols even where the study used another organism, and not in the table's order.

Genes (324): GAR1 RRP1B EIF2A UTP20 NMD3 NSUN3 NUCLEOLIN TBL3 DHX30 SART1 DIS3 ZCCHC4 UTP15 DDX54 MRM3 DDX27 RPS9 MRPL22 BRF1 LSM6 MPHOSPH6 NOP2 NOL9 GTF3C5 MALSU1 UTP18 DHX37 WDR43 SHQ1 POLR1G MRPS7 C1D XRN2 DDX11 HEATR3 RPS28 LAS1L RPL6 RPL23A RSL1D1 MRPL1 RPL38 PA2G4 MARS1 ESF1 TSR2 ERI2 RIOK1 RRP9 RAN NSUN4 FBLL1 EXOSC2 RBFA LSG1 MTERF3 VCX RPL27 NHP2 EBNA1BP2 HEATR1 ZNHIT6 RPL7L1 RPUSD3 EXOSC4 UTP4 RPS27 NLE1 CHD7 UTP23 METTL25B NPM1 EXOSC7 RPL26 POLR1E BYSL SMARCA4 RIOK3 EXOSC8 MRPS11 REXO4 NOL8 NOL10 GTF3C3 ZNF622 RRP1 DKC1 RPL7A TRAF7 NIFK PWP2 MTOR NOP56 UTP11 DIMT1 FRG1 RPS7 NOC2L ERI1 RPP38 RPS16 RPUSD4 MRPL10 MRPS2 NOB1 RSL24D1 METTL17 POLR1B RNASEL GTPBP4 NOP58 PDCD11 DDX10 RPS15 RPL26L1 GTF3A UTP14C ABT1 RPL5 EXOSC5 PTEN EXOSC9 XRCC5 TSR1 RRP12 TP53 TRMT112 RPL35 RPS10 WDR3 NOLC1 GTF3C4 IMP3 DDX28 METTL16 UTP3 EIF6 URB1 DDX31 TFB2M SBDS CAVIN1 EXOSC3 SMARCB1 YBEY NOL6 MRPL20 PRKDC EXOSC6 NAT10 KRR1 TRMT61B RRP8 MTERF4 RPL3L NIP7 WBP11 RRS1 ERI3 RPS17 EIF4A3 TFB1M DDX47 TAF1B GLUL SIRT7 RPUSD2 GTPBP10 NOP16 USP36 NPM3 GEMIN4 TENT4B ERCC2 MTREX RPF1 RPUSD1 RPL10A FTSJ3 IPPK NOP10 TSR3 BRIX1 NGDN RRP15 RPS25 NSUN5 KAT2B BMS1 RPL10 DDX51 MRTO4 SRFBP1 RPP25 FBL RBIS METTL5 WDR36 NUP88 SNU13 NOP53 KRI1 RPL7 PIH1D2 NSA2 XPO1 NOC4L IMP4 MPV17L2 URB2 SENP3 RPS5 ZNF658 GTF3C1 EXOSC1 RRP36 PIN4 MRM1 BUD23 MACROH2A1 GTF3C2 WDR46 ISG20 C1QBP MDN1 WDR74 LTV1 NOP9 RPS14 PIH1D1 UTP14A RPS21 RPSA ERAL1 RPL14 PWP1 RPS27L RPS19 SLX9 BOP1 RIOK2 HELB WDR75 TEX10 RPL35A LYAR SUV39H1 DDX18 RPP30 NOP14 UTP6 RPL11 RPF2 NOL11 MAK16 TCOF1 MTG2 DDX56 ANG FCF1 RIOX2 POP4 ISG20L2 NOM1 EFL1 LTO1 PAK1IP1 SURF6 RPLP0 UTP25 MACROH2A2 SAMTOR WDR55 SPIN1 NVL MYBBP1A ZNHIT3 GTF3C6 EXOSC10 ABCE1 FDXACB1 DHX29 RPL3 POP5 WDR12 MPHOSPH10 MRM2 CUL4A METTL15 WDR18 DROSHA RPL10L GNL2 DDX52 AATF HELQ PES1 RPP40 RPL24 CUL4B PPAN NAF1 TSC1 NUDT16 FASTKD2 DDX49 DDX3X EMG1 RPS24 MRPL36 DDX21 RPS6 POP7 PELP1 DDX17 THUMPD1 RRP7A GTF2H5 DCAF13 SDAD1 RPS8 GNL3L RCL1 RPS2
Column: Table2.xlsx-Table_S1-Unnamed_1

Genes (5): RPUSD2 GAPDH NSUN5 EXOSC2 LYAR
Column: Table2.xlsx-Table_S2-Table_S2_Sequences_of_primers_used_in_polymerase_chain_reaction

Genes (54): TNFSF4 HLA-DMA SEMA4D TNFSF13B NEGR1 HLA-DQB1 HLA-DQA1 HLA-F SELPLG ADGRE5 MIF CD22 PTPRC HLA-DOB HLA-DMB HLA-A HLA-DRB5 SELL FLT3LG CD69 SEMA4A NAMPT CD6 FCER2 CADM1 HLA-E HLA-DQA2 IL16 ANXA1 HLA-DOA HLA-DPB1 RETN HLA-DRA CLEC2D APP LCK MDK HLA-DRB1 CD48 COL9A2 ALCAM ICAM1 CD99 F11R ICAM2 TNFSF13 HLA-C BTLA PECAM1 ITGB2 CLEC2B HLA-DPA1 LGALS9 HLA-B
Column: Table2.xlsx-Table_S4-Unnamed_2

Genes (41): SDC1 SPN CADM1 CD8A ALCAM F11R TNFRSF14 CD44 PECAM1 HAVCR2 FPR1 PLXNB2 CAP1 MRC1 TNFRSF4 CD99 ICAM2 CD244 CD55 CD22 CD34 NUCLEOLIN TNFRSF17 CD72 CD8B CD6 PILRA KLRB1 FLT3 PTPRC LRP1 CD74 FPR2 ICAM1 SELL ITGAL LILRB1 TNFRSF13B CD4 KLRC1 NEGR1
Column: Table2.xlsx-Table_S4-Unnamed_3

Genes (23): CD22 CD48 MIF SEMA3F FLT3 F11R FCER2 LCK ALCAM APP PTPRC CD99 TNFSF13B SELPLG NAMPT BTLA CD6 ADGRE5 TNFRSF4 IL16 PECAM1 ITGB2 SELL
Column: Table2.xlsx-Table_S4-Unnamed_8

Genes (286): UTP18 NOM1 HELQ ZNF658 RPS27L USP36 ABT1 METTL5 RSL24D1 WDR46 RPS6 POLR1B GNL3L URB2 GEMIN4 RPS10 EXOSC8 FBLL1 DHX37 RPS24 NOLC1 MRPL20 NIP7 SMARCB1 RPUSD2 GTF3C4 RPS27 DDX54 NHP2 CHD7 URB1 CUL4A NUCLEOLIN RIOK2 PIH1D2 WDR43 MPV17L2 RPP30 EMG1 MRPL1 PRKDC AATF FASTKD2 ISG20L2 RPL35A RPL10A RPS19 RAN EXOSC10 DDX49 NUP88 TEX10 NOL8 UTP3 NLE1 FBL RPS16 MRPS2 NVL MTERF3 C1QBP TSR2 EXOSC6 PIN4 TBL3 PELP1 ABCE1 NOL11 UTP23 DDX52 GLUL TCOF1 WDR75 MPHOSPH6 RPL23A SURF6 RPUSD4 GTF3C5 SIRT7 RPL7 BYSL EXOSC7 POP7 BRF1 THUMPD1 WDR36 RPP40 ERCC2 RPL24 DDX10 KAT2B MRPL22 UTP20 MAK16 DDX17 RRP12 NIFK XPO1 LSM6 FTSJ3 RPF2 EXOSC9 MRM1 DDX56 NOC4L SART1 UTP14A NUDT16 TAF1B RBFA ZNHIT3 RPL14 IMP4 PTEN NMD3 GTF3C2 RNASEL NOL6 EXOSC5 GAR1 EXOSC4 ZCCHC4 UTP15 EXOSC1 RPL38 NOL10 DDX11 IPPK NOP2 EIF6 GTF3C6 RPL3L RPL10L LYAR RRP15 METTL17 RSL1D1 SPIN1 RPS25 XRN2 ERI3 UTP6 RPS5 NSUN4 METTL15 FCF1 KRI1 RPS21 RPL35 GTF3C3 NOP10 IMP3 RRP8 ZNHIT6 PAK1IP1 TFB2M GTF3A TRAF7 RPS8 RRP1 DHX30 SENP3 RPUSD1 WDR18 NOB1 TSR3 BRIX1 ERI1 NOP58 ISG20 MTOR ESF1 EIF4A3 RPL27 PA2G4 RPP25 MTG2 NAF1 PIH1D1 NSA2 RPL11 XRCC5 SUV39H1 NOC2L REXO4 SMARCA4 NSUN3 RIOK3 DIMT1 POP4 POLR1E GNL2 WDR12 RIOK1 DCAF13 RPS7 DIS3 RPS17 GTPBP4 RPF1 WDR74 RPS15 DDX28 YBEY DDX31 DROSHA PWP2 MRPL10 NGDN TSC1 TFB1M RRP36 HEATR1 SLX9 TP53 DHX29 RPUSD3 TRMT112 CUL4B WDR55 NAT10 MTERF4 FDXACB1 METTL25B ANG RCL1 RPL7L1 EIF2A DDX21 ZNF622 PES1 PDCD11 LSG1 MRPS11 RPS9 ERAL1 EXOSC3 GTPBP10 RPL3 NOP16 NPM3 LTV1 POP5 RRP7A SRFBP1 MDN1 MALSU1 TSR1 MRTO4 MRPS7 RPL26L1 BMS1 NSUN5 NOL9 MRPL36 PWP1 DDX51 EXOSC2 NPM1 SDAD1 ERI2 RRP9 KRR1 GTF2H5 C1D WBP11 SHQ1 GTF3C1 DDX27 MPHOSPH10 WDR3 RPLP0 NOP14 MYBBP1A RPS14 TRMT61B RRP1B LAS1L HEATR3 NOP9 DDX3X RRS1 RPP38 RPL6 RPS28 DDX18
Column: Table2.xlsx-Table_S5-Table_S5_Prognostic_survival_analysis

Paper: PMC12698545
